Source: Rummagene, which extracts columns of genes from supplementary tables. Genes are given as human symbols even where the study used another organism, and not in the table's order.

Genes (5): MVK TNFRSF1A NLRP12 MEFV NLRP3
Column: rir-5-1-rir-2024-0005.nxml-Table_2-Gene

Paper: PMC10985708
